Paper: PMC8033687
Gene lists read by software from the paper's tables and supplementary files (Rummagene). Names were converted to human gene symbols, whatever the organism studied; row order is not kept.

Column: 40164_2021_207_MOESM4_ESM.docx-0-Gene_name
Caption: HS Assay Kit. Samples with a total of 1500 ng RNA and RIN ≥ **4**  Additional file 4: Table S1. Gene penal list by next-generation sequencing
Genes (191): A2M, ABCA13, ABI1, ABL1, ABL2, ACTB, ACTN4, AFDN, AFF1, AFF3, AKT3, ALK, BACH2, BANK1, BCL10, BCL11A, BCL11B, BCL2, BCL3, BCL6, BCL9, BCOR, BCR, BIN2, BIRC3, BMI1, CBFA2T2, CBFA2T3, CBFB, CCDC6, CCND1, CCND2, CCND3, CCNE1, CD44, CDK6, CEBPA, CEBPB, CEBPD, CEBPE, CEBPG, CHST11, CIC, CLTC, CNN3, COL1A1, CREBBP, CRLF2, DDIT3, DDX10, DDX6, DEK, DUSP22, EBF1, EGFR, ELL, EPC1, EPOR, EPS15, ERG, ERVW-1, ETV1, ETV4, ETV6, EWSR1, FCGR2B, FCRL4, FGFR1, FGFR3, FIP1L1, FOXO1, FOXO3, FOXO4, FOXP1, FUS, GIT2, GPR34, GRIP1, HIP1, HJV, HLF, HMGA2, HOXA10, HOXA11, HOXA13, HOXA9, HOXC11, HOXD13, ID4, IGF2BP1, IL3, IRF4, IRF8, IRS4, JAK2, JAZF1, KAT6A, KDM4C, KDSR, KMT2A, LCK, LHX2, LHX4, LMO1, LMO2, LPP, LYL1, MAF, MAFB, MALT1, MAML2, MAST2, MECOM, MLF1, MLLT1, MLLT10, MLLT11, MLLT3, MLLT6, MRTFA, MUC1, MYB, MYC, MYCN, MYH11, MYO18A, NFKB2, NKX2-5, NOTCH1, NPM1, NSD2, NTRK1, NUMA1, NUP214, NUP98, PAFAH1B2, PAX3, PAX5, PBX1, PCSK7, PDCD1LG2, PDGFB, PDGFRA, PDGFRB, PICALM, PLAG1, PML, PPP1CB, PRDM16, PRKAR1A, PRRX1, RABEP1, RANBP17, RARA, RBM15, REL, RET, RHOH, ROS1, RPN1, RUNX1, RUNX1T1, SET, SLC45A3, SPIB, SS18, SSX1, SSX2, STAT5B, STIL, TAF15, TAL1, TAL2, TBL1XR1, TCF12, TCF3, TENM2, TERT, TFE3, TFG, TLX1, TLX3, TMPRSS2, TNFSF13, TPD52, TPM3, TRIM24, USP6, ZBTB16, ZC3H12D, ZMYM2
